Gene lists read by software from the paper's tables and supplementary files (Rummagene). Names were converted to human gene symbols, whatever the organism studied; row order is not kept.

Genes (13): ACTA2, COL3A1, FBN1, FBN2, MYH11, MYLK, NOTCH1, PRKG1, SLC2A10, SMAD3, SMAD4, TGFBR1, TGFBR2
Column: MGG3-9-e1800-s001.docx-0-Gene
Caption: as (likely) pathogenic variants (Table 2), and 68 (50.37%) were classified as VUSs (Table **S1**)  Table S1‐2  Click here for additional data file

Paper: PMC8580079
